Paper: PMC10282085
Source: Rummagene, which extracts columns of genes from supplementary tables. Genes are given as human symbols even where the study used another organism, and not in the table's order.

Column: 41467_2023_Article_39398.pdf-6-Unnamed_2
Genes (5): MGAT4A, B3GALT5, B3GNT3, C1GALT1, B4GALT4
